Gene lists read by software from the paper's tables and supplementary files (Rummagene). Names were converted to human gene symbols, whatever the organism studied; row order is not kept.

Genes (317): ABCB10, ABL2, ACBD3, ACBD6, ACKR1, ACP6, ACTA1, ACTN2, ADAM15, ADAMTS16, ADAMTS4, ADAMTSL4, ADAR, ADCY10, ADCY2, ADIPOR1, ADORA1, ADSS2, AGT, AHCTF1, AHRR, AIDA, AIM2, AKT3, ALDH9A1, ANGEL2, ANGPTL1, ANKH, ANKRD33B, ANKRD34A, ANKRD35, ANKRD45, ANP32E, ANXA9, APCS, APH1A, APOA2, APOBEC4, AQP10, ARF1, ARHGAP30, ARHGEF11, ARHGEF2, ARID4B, ARL8A, ARNT, ARPC5, ARV1, ASCL5, ASH1L, ASPM, ASTN1, ATF3, ATF6, ATP1A2, ATP1A4, ATP1B1, ATP2B4, ATP6V1G3, ATP8B2, ATPSCKMT, AVPR1B, AXDND1, B3GALNT2, B3GALT2, B4GALT3, BATF3, BCAN, BCL9, BECN2, BGLAP, BLZF1, BNIPL, BOLA1, BPNT1, BRD9, BRINP2, BRINP3, BROX, BTG2, C1orf105, C1orf115, C1orf116, C1orf198, C1orf21, C1orf226, C1orf35, C1orf53, C1orf54, C1orf56, C1orf74, C2CD4D, C4BPA, C4BPB, CA14, CACNA1E, CACNA1S, CACYBP, CADM3, CAMK1G, CAMSAP2, CAPN2, CAPN8, CAPN9, CASQ1, CATSPERE, CCDC127, CCDC181, CCDC185, CCDC190, CCSAP, CCT3, CCT5, CD160, CD1A, CD1B, CD1C, CD1D, CD1E, CD244, CD247, CD34, CD46, CD48, CD55, CD5L, CD84, CDC42BPA, CDC42SE1, CDC73, CDK18, CELF3, CENPF, CENPL, CEP170, CEP350, CEP72, CERS2, CFAP126, CFAP141, CFAP45, CFAP90, CFH, CFHR1, CFHR2, CFHR3, CFHR4, CFHR5, CGN, CHD1L, CHI3L1, CHIT1, CHML, CHRM3, CHRNB2, CHTOP, CIART, CKS1B, CLK2, CMBL, CNIH3, CNIH4, CNST, CNTN2, COA6, COG2, COLGALT2, COPA, COQ8A, COX20, CR1, CR1L, CR2, CRABP2, CRB1, CRCT1, CREB3L4, CREG1, CRNN, CRP, CRTC2, CTNND2, CTSE, CTSK, CTSS, CYB5R1, DAP, DAP3, DARS2, DCAF6, DCAF8, DCST1, DCST2, DDR2, DDX59, DEDD, DEGS1, DENND1B, DENND4B, DESI2, DHX9, DISC1, DISP1, DNAH14, DNAH5, DNM3, DPM3, DPT, DRC8, DSTYK, DTL, DUSP10, DUSP12, DUSP23, DYRK3, ECM1, EDARADD, EDEM3, EFNA1, EFNA3, EFNA4, EGLN1, EIF2D, ELF3, ELK4, ENAH, ENSA, ENTREP3, EPHX1, EPRS1, ERO1B, ESRRG, ETNK2, ETV3, ETV3L, EXO1, EXOC3, EXOC8, F11R, F13B, F5, FAM163A, FAM177B, FAM20B, FAM78B, FAM89A, FASLG, FASTKD3, FBXL7, FBXO28, FCAMR, FCER1A, FCER1G, FCGR1A, FCGR2A, FCGR2B, FCGR2C, FCGR3A, FCGR3B, FCMR, FCRL1, FCRL2, FCRL3, FCRL4, FCRL5, FCRL6, FCRLA, FCRLB, FDPS, FH, FIRRM, FLAD1, FLG, FLG2, FLVCR1, FMN2, FMO1, FMO2, FMO3, FMO5, FMOD, FSAF1, G0S2, GABPB2, GALNT2, GARIN4, GATAD2B, GBA1, GCSAML, GGPS1, GJA5, GJA8, GJC2, GLRX2, GLUL, GNG4, GNPAT, GOLPH3L, GOLT1A, GON4L, GORAB, GPA33, INAVA, KPLCE, LTAP1, MINDY1, NAXE, NIBAN1, ODR4, OTULINL, RHEX, RUMY1, RUMY3, SPATA46, SPMIP3, STUM, UTP25
Column: oncotarget-09-1813-s002.docx-0-GENES_REGIONS_IN_GAIN_REGIONS_IN_DM_vs_controls_n_995
Caption: of mutations found in the 26 genes panel and in EIF1AX is reported in **Supplementary Table 3**

Genes (317): GPATCH2, GPATCH4, GPHRA, GPHRB, GPR137B, GPR161, GPR25, GPR37L1, GPR52, GREM2, GUK1, H2AC18, H2AC20, H2AC21, H2AC25, H2BC18, H2BC21, H2BC26, H3-3A, H3-4, H3C15, H4C14, HAPLN2, HAX1, HCN3, HDGF, HEATR1, HHAT, HHIPL2, HJV, HLX, HMCN1, HNRNPU, HORMAD1, HRNR, HSD11B1, HSD17B7, HSPA6, IARS2, IBA57, ICE1, IER5, IFI16, IGFN1, IGSF8, IGSF9, IKBKE, IL10, IL19, IL20, IL24, IL6R, ILDR2, ILF2, INSRR, INTS3, INTS7, IPO9, IQGAP3, IRF2BP2, IRF6, IRX1, IRX2, ISG20L2, ITGA10, ITLN1, ITLN2, ITPKB, IVL, IVNS1ABP, JMJD4, JTB, KCNH1, KCNJ10, KCNJ9, KCNK1, KCNK2, KCNN3, KCNT2, KCTD3, KDM5B, KHDC4, KIAA0040, KIAA1614, KIF14, KIF21B, KIF26B, KIFAP3, KIRREL1, KISS1, KLHDC8A, KLHDC9, KLHL12, KLHL20, KMO, KPRP, KRTCAP2, LAD1, LAMB3, LAMC1, LAMC2, LAMTOR2, LAX1, LBR, LCE1A, LCE1B, LCE1C, LCE1D, LCE1E, LCE1F, LCE2A, LCE2B, LCE2C, LCE2D, LCE3A, LCE3B, LCE3C, LCE3D, LCE3E, LCE4A, LCE5A, LCE6A, LEFTY1, LEFTY2, LELP1, LEMD1, LENEP, LGALS8, LGR6, LHX4, LHX9, LIN9, LINGO4, LIX1L, LMNA, LMOD1, LMX1A, LPGAT1, LRRC14B, LRRC52, LRRC71, LRRN2, LY9, LYPD8, LYPLAL1, LYSMD1, LYST, MAEL, MAP10, MAP1LC3C, MAPKAPK2, MARCHF2, MARK1, MCL1, MDM4, MED10, MEF2D, METTL13, METTL18, MEX3A, MGST3, MIA3, MIXL1, MLLT11, MNDA, MPC2, MPZ, MPZL1, MR1, MROH9, MRPL24, MRPL55, MRPL9, MRPS14, MRPS21, MSTO1, MT1HL1, MTARC1, MTARC2, MTMR11, MTR, MTRR, MTX1, MUC1, MYBPH, MYOC, MYOG, NAV1, NBPF10, NBPF11, NBPF12, NBPF14, NBPF15, NBPF20, NBPF8, NBPF9, NCF2, NCSTN, NDUFS2, NEK2, NEK7, NENF, NES, NFASC, NHLH1, NID1, NIT1, NKD2, NLRP3, NME7, NMNAT2, NOS1AP, NPHS2, NPL, NPR1, NR1I3, NR5A2, NSL1, NSUN2, NTMT2, NTPCR, NTRK1, NUAK2, NUCKS1, NUDT17, NUF2, NUP133, NUP210L, NVL, OAZ3, OBSCN, OLFML2B, OPN3, OPTC, OR10J1, OR10J5, OR10K1, OR10K2, OR10R2, OR10T2, OR10X1, OR10Z1, OR11L1, OR13G1, OR14A16, OR14C36, OR14I1, OR1C1, OR2AK2, OR2B11, OR2C3, OR2G2, OR2G3, OR2G6, OR2L13, OR2L2, OR2L3, OR2L5, OR2L8, OR2M2, OR2M3, OR2M4, OR2M5, OR2M7, OR2T1, OR2T10, OR2T11, OR2T12, OR2T2, OR2T27, OR2T29, OR2T3, OR2T33, OR2T34, OR2T35, OR2T4, OR2T5, OR2T6, OR2T8, OR2W3, OR6F1, OR6K2, OR6K3, OR6K6, OR6N1, OR6N2, OR6P1, OR6Y1, OTUD7B, OTULIN, PAPPA2, PAQR6, PARP1, PBX1, PBXIP1, PCNX2, PCP4L1, PDC, PDCD6, PDE4DIP, PDZK1, PEA15, PEAR1, PEX11B, PEX19, PFDN2, PFKFB2, PGBD2, PGBD5, PGLYRP3, PGLYRP4, PHLDA3, PI4KB, PIAS3, PIGC, SLC60A1, TENT4A
Column: oncotarget-09-1813-s002.docx-0-Unnamed_5
Caption: of mutations found in the 26 genes panel and in EIF1AX is reported in **Supplementary Table 3**

Genes (332): COP1, METTL25B, NECTIN4, PACC1, PIGM, PIGR, PIK3C2B, PIP5K1A, PKLR, PKP1, PLA2G4A, PLD5, PLEKHA6, PLEKHG4B, PLEKHO1, PLXNA2, PM20D1, PMF1, PMF1-BGLAP, PMVK, POGK, POGZ, POLR3C, POLR3GL, POU2F1, PPFIA4, PPIAL4D, PPIAL4E, PPOX, PPP1R12B, PPP1R15B, PPP2R5A, PRCC, PRDX6, PRELP, PRG4, PRKAB2, PROX1, PRPF3, PRR9, PRRC2C, PRRX1, PRSS38, PRUNE1, PSEN2, PSMB4, PSMD4, PTGS2, PTPN14, PTPN7, PTPRC, PYCR2, PYGO2, PYHIN1, QSOX1, RAB13, RAB25, RAB29, RAB3GAP2, RAB4A, RABGAP1L, RABIF, RALGPS2, RASAL2, RASSF5, RBBP5, RBM34, RBM8A, RC3H1, RCOR3, RCSD1, RD3, REN, RFX5, RGL1, RGS1, RGS13, RGS16, RGS18, RGS2, RGS21, RGS4, RGS5, RGS7, RGS8, RGSL1, RHBG, RHOU, RIIAD1, RIT1, RNASEL, RNF115, RNF187, RNF2, RNPEP, RO60, ROPN1L, RORC, RPRD2, RPS27, RPS6KC1, RPTN, RRP15, RUSC1, RXFP4, RXRG, RYR2, S100A1, S100A10, S100A11, S100A12, S100A13, S100A14, S100A16, S100A2, S100A3, S100A4, S100A5, S100A6, S100A7, S100A7A, S100A8, S100A9, SCAMP3, SCCPDH, SCNM1, SCYL3, SDC2, SDCCAG8, SDE2, SDHA, SDHC, SEC16B, SEC22B, SELE, SELENBP1, SELL, SELP, SEMA4A, SEMA5A, SEMA6C, SERPINC1, SERTAD4, SETDB1, SF3B4, SFT2D2, SH2D1B, SH2D2A, SH3BP5L, SHC1, SHCBP1L, SHE, SHISA4, SIPA1L2, SLAMF1, SLAMF6, SLAMF7, SLAMF8, SLAMF9, SLC12A7, SLC19A2, SLC25A44, SLC26A9, SLC27A3, SLC30A1, SLC30A10, SLC35F3, SLC39A1, SLC41A1, SLC45A3, SLC50A1, SLC6A18, SLC6A19, SLC9A3, SLC9C2, SMCP, SMG5, SMG7, SMYD2, SMYD3, SNAP47, SNAPIN, SNRPE, SNX27, SOAT1, SOX13, SPATA17, SPATA45, SPRR1A, SPRR1B, SPRR2A, SPRR2B, SPRR2D, SPRR2E, SPRR2F, SPRR2G, SPRR3, SPRR4, SPRTN, SPTA1, SRD5A1, SRGAP2, SRGAP2B, SRGAP2C, SRP9, SSR2, STX6, SUCO, SUSD4, SV2A, SWT1, SYT11, SYT14, SYT2, TADA1, TAF1A, TAF5L, TAGLN2, TARBP1, TARS2, TAS2R1, TATDN3, TBCE, TBX19, TCHH, TCHHL1, TDRD10, TDRD5, TDRKH, TEDDM1, TERT, TEX35, TFB2M, TGFB2, THBS3, THEM4, THEM5, TIMM17A, TIPE2, TIPRL, TLR5, TMCC2, TMCO1, TMEM183A, TMEM63A, TMEM79, TMEM81, TMEM9, TMOD4, TNFSF18, TNFSF4, TNN, TNNI1, TNNT2, TNR, TOMM20, TOMM40L, TOR1AIP1, TOR1AIP2, TOR3A, TP53BP2, TPM3, TPPP, TPR, TRAF3IP3, TRAF5, TRIM11, TRIM17, TRIM46, TRIM58, TRIM67, TRIO, TRIP13, TRMT1L, TSACC, TSEN15, TSNAX, TSTD1, TTC13, TTC24, TUFT1, TXNIP, UAP1, UBAP2L, UBE2Q1, UBE2QL1, UBE2T, UBQLN4, UCHL5, UCK2, UFC1, UHMK1, URB2, USF1, USH2A, USP21, VAMP4, VANGL2, VASH2, VHLL, VN1R5, VPS45, VPS72, VSIG8, WDR26, WDR64, WNT3A, WNT9A, XCL1, XCL2, XPR1, YOD1, YY1AP1, ZBED6, ZBTB18, ZBTB37, ZBTB41, ZBTB7B, ZC3H11A, ZDHHC11, ZNF124, ZNF281, ZNF496, ZNF648, ZNF669, ZNF670, ZNF672, ZNF678, ZNF687, ZNF692, ZNF695, ZP4
Column: oncotarget-09-1813-s002.docx-0-Unnamed_9
Caption: of mutations found in the 26 genes panel and in EIF1AX is reported in **Supplementary Table 3**

Genes (69): ABCA1, ABHD17B, ABITRAM, ACTL7A, ACTL7B, AGTPBP1, AKNA, ALAD, ALDH1A1, ALDOB, AMBP, ANKRD54, ANXA1, ASTN2, BAAT, BAIAP2L2, BARX1, BRINP1, BSPRY, C22orf23, C9orf152, C9orf153, C9orf40, C9orf43, C9orf57, C9orf85, CACNA1B, CARNMT1, CCDC180, CDC14B, CDC26, CDK20, CEP78, COL27A1, CTNNAL1, CTSL, CTSV, CYLC2, DAPK1, DNAJC25, DNAJC25-GNG10, EHMT1, EIF3L, EPB41L4B, ERCC6L2, ERP44, FAM120A, FAM120AOS, FANCC, FKBP15, FKTN, FOXB2, FRMD3, FRRS1L, FSD1L, GADD45G, GALR3, GAS1, GCAT, GCNT1, GDA, GGA1, GKAP1, PALM2AKAP2, PRXL2C, QNG1, S1PR3, SHOC1, WHRN
Column: oncotarget-09-1813-s002.docx-1-GENES_IN_LOSS_REGIONS_IN_DM_vs_controls_n_217
Caption: of mutations found in the 26 genes panel and in EIF1AX is reported in **Supplementary Table 3**

Genes (65): CAVIN4, ECPAS, ELP1, GNA14, GNAQ, GNG10, GOLM1, GRIN3A, H1-0, HABP4, HDHD3, HNRNPK, HSD17B3, HSDL2, IDNK, INIP, INVS, ISCA1, KIAA1958, KIF12, KIF27, KLF4, LGALS1, LPAR1, MICALL1, MRPL50, MSANTD3, MSANTD3-TMEFF1, MUSK, NAA35, NCBP1, NIPSNAP3A, NIPSNAP3B, NMRK1, NOL12, NTRK2, NUTM2G, NXNL2, OR13C2, OR13C3, OR13C4, OR13C5, OR13C8, OR13C9, OR13D1, OR13F1, OR2K2, ORM1, ORM2, OSTF1, PALM2AKAP2, PAPPA, PCSK5, PDXP, PHF2, PICK1, PLPPR1, POLE3, POLR2F, PPP3R2, PRPF4, PRUNE2, PSAT1, PTBP3, PTCH1
Column: oncotarget-09-1813-s002.docx-1-GENES_IN_LOSS_REGIONS_IN_DM_vs_controls_n_217_4
Caption: of mutations found in the 26 genes panel and in EIF1AX is reported in **Supplementary Table 3**

Genes (71): CEMIP2, PGAP4, PTGR1, PTPDC1, PTPN3, RAD23B, RASEF, RFK, RGS3, RMI1, RNF183, RNF20, RORB, S1PR3, SH3BP1, SHC3, SLC16A8, SLC28A3, SLC31A1, SLC31A2, SLC35D2, SLC44A1, SLC46A2, SMC2, SNX30, SOX10, SPATA31C1, SPATA31C2, SPATA31D1, SPATA31D3, SPATA31D4, SPATA31E1, SPIN1, STX17, SUSD1, SVEP1, TAL2, TDRD7, TEX10, TLE1, TLE4, TLR4, TMC1, TMEFF1, TMEM245, TMEM38B, TMOD1, TRIM32, TRIOBP, TRPM6, TSTD2, TUT7, TXN, TXNDC8, UBQLN1, UGCG, VPREB1, VPS13A, WDR31, WNK2, ZFAND5, ZFP37, ZNF189, ZNF280B, ZNF367, ZNF462, ZNF483, ZNF510, ZNF618, ZNF782, ZNF883
Column: oncotarget-09-1813-s002.docx-1-Unnamed_9
Caption: of mutations found in the 26 genes panel and in EIF1AX is reported in **Supplementary Table 3**

Paper: PMC5788601
